Paper: PMC4279406
Source: Rummagene, which extracts columns of genes from supplementary tables. Genes are given as human symbols even where the study used another organism, and not in the table's order.

Column: oncotarget-05-10732-s001.pdf-0-Kinase_1
Caption: Met752 and Trp760, a binding mode utilized by CAL-101 to generate specificity against PI3Kδ (**Figure S1**)
Genes (11): MAPKAPK2, PAK2, EIF2AK3, MAPK1, KDR, NEK11, IRAK1, MAP2K1, STK11, JAK2, MARK1
